Source: Rummagene, which extracts columns of genes from supplementary tables. Genes are given as human symbols even where the study used another organism, and not in the table's order.

Genes (5): ADIPOQ, CEBPA, FABP4, PNPLA2, PPARG
Column: 41467_2020_16592_MOESM6_ESM.xlsx-Figure_3-Unnamed_19; 41467_2020_16592_MOESM6_ESM.xlsx-Figure_3-Unnamed_24; 41467_2020_16592_MOESM6_ESM.xlsx-Supp_Fig_4-Unnamed_19; 41467_2020_16592_MOESM6_ESM.xlsx-Supp_Fig_4-Unnamed_24

Genes (573): AACS, ABHD17A, ACSL3, ACSS2, ACSS3, ADAM12, ADCY6, ADCY9, ADH1B, ADIPOR2, AFMID, AK4, AKAP10, AKR1B1, AKR1C2, AKR1C3, ALAD, ALDH5A1, ANGPT1, ANGPT4, ANGPTL4, ANGPTL8, ANKRD1, ANKRD52, ANXA1, ANXA2, ANXA5, AOX1, AP3S1, API5, AREL1, ARF3, ARF4, ARHGAP18, ARHGEF7, ARL5B, ARL8B, ARMH3, ARRDC3, ASAH2, ASPSCR1, ATF2, ATOSB, ATP11A, ATP13A3, ATP2C1, ATP6V1A, AZGP1, B4GALT7, BMF, BORA, BRPF3, BTLA, C1QBP, C1orf21, C2orf68, C5orf15, C7, CALHM5, CALU, CAP1, CAPN1, CARD9, CASP2, CASP7, CAVIN1, CBX2, CCDC80, CCN2, CCNC, CCND3, CCNG2, CD164, CD36, CD83, CDC14B, CDC25A, CDC25B, CDH13, CDIPT, CDK4, CDK6, CDKN1A, CDKN1B, CDKN2A, CEBPA, CEBPB, CELF1, CEMIP2, CENPN, CERT1, CHCHD10, CHLSN, CHM, CIPC, CITED4, CLCA2, CLDN11, CLIP2, CLSTN1, CNR1, CNTNAP1, COL15A1, COL21A1, COL4A4, COMMD2, COPZ1, COQ2, CORO1C, COX10, CPD, CPOX, CRAT, CREB3L2, CRKL, CROT, CRTC3, CRYZL1, CSF1, CTDSPL, CWC15, DAB2, DCAF4, DCBLD1, DCN, DCTD, DCTN5, DCUN1D3, DDAH2, DDI2, DEPDC1, DHCR24, DISC1, DLG5, DNAJA1, DNAJB5, DPYD, DPYSL2, DTL, DTX4, EBAG9, ECM2, EDEM3, EDIL3, EFCAB14, EIF2B2, EIF2S2, EIF3C, EIF3CL, EIF4E3, EIF4EBP2, EIF4G2, ELOF1, ELOVL5, ELOVL6, EMC1, ENC1, ENDOD1, ENDOG, ENTPD6, ENTREP3, EPAS1, EPB41L4B, EPHB2, EPHX1, ERI2, ERLIN1, ETNK2, EXOC5, FABP4, FABP5, FAM168B, FAM219B, FAM3C, FAM53C, FAM89B, FANCE, FARP2, FBN2, FBXL12, FCRLA, FGR, FHIP2A, FKTN, FLVCR1, FMO2, FNDC3A, FOXN3, FSIP1, FSTL3, FYCO1, GABARAPL1, GALNT1, GALNT2, GAS1, GCSH, GDF11, GDPD5, GFPT1, GGT5, GID4, GIGYF2, GK, GLO1, GLRX, GLYCTK, GNAQ, GNB1, GNL3L, GPHRA, GPR137C, GPSM1, GREM1, GRN, GRPEL2, GRTP1, GSK3B, GUCD1, GYG1, H1-10, H1-2, H2AC6, H2AX, H2BC12, H2BC21, HACD2, HAUS2, HDAC7, HDHD5, HERC3, HIF1A, HIPK3, HLA-DMA, HMGB2, HNRNPA1L2, HNRNPC, HP, HSD17B12, HSDL2, HYCC1, IGF2R, IGFBP2, IGFBP3, IGFBP4, IL11RA, IL6R, IMPDH2, ING5, INTS2, ITGA2B, ITGA6, ITGA8, ITSN1, JAG1, JAZF1, JPT2, JUND, KANK1, KCNK2, KCNQ4, KCTD10, KDELR2, KLF6, KREMEN1, LAMA4, LAMP1, LAMTOR1, LETMD1, LIMA1, LIPA, LONP2, LONRF1, LPCAT1, LRIG3, LRP1, LRP4, LRRC8B, LRRC8C, LRRC8D, LSM10, LSM4, LUZP1, MAMDC2, MAML1, MAP1B, MAP3K7, MAP7D1, MAPK1, MAPK1IP1L, MAT2B, MAZ, MDC1, ME1, MED27, MESD, METTL8, MFAP3, MFN2, MGLL, MICAL1, MICU1, MIER1, MKNK2, MLX, MORF4L1, MRPL4, MRPS7, MT1E, MT1F, MT1X, MT2A, MTCH1, MTF1, MTMR1, MTMR6, MTRR, MXD4, MYADM, MYO1B, NAA50, NAPG, NCSTN, NDRG1, NDUFS1, NEGR1, NEK7, NELFA, NEO1, NEURL1B, NFE2L2, NHS, NOL10, NOTCH3, NPIPA7, NPIPA9, NPM3, NQO1, NR2C2AP, NRCAM, NRDC, NREP, NRIP1, NUBPL, ODC1, OLFM2, ORM2, OSGIN1, OSMR, OSTM1, PABPC4, PAG1, PAK4, PALMD, PAQR3, PAWR, PCDH18, PCK1, PDE4A, PDE8B, PDIA4, PEDS1, PFKFB2, PGAM1, PHC2, PHF11, PHTF2, PIK3C2B, PIP4P1, PIP4P2, PLEKHA7, PLEKHB2, PLGRKT, PLS3, PLSCR4, PLXNA4, PMM1, PNMA2, POLR3K, PPIL1, PPM1A, PPP1CC, PPP2R1B, PPTC7, PREX1, PRKAA1, PRKAR1A, PRKAR2A, PRUNE2, PSRC1, PTDSS1, PTH1R, PTP4A1, PTX3, PXDC1, PYGB, RAB11FIP2, RAB40B, RAD54L2, RAP1B, RBM38, RBPJ, RC3H2, RCAN1, RCN1, REEP5, REEP6, RETREG1, RGPD6, RHBDD2, RHOQ, RIOK3, RIPOR3, RND3, RNF14, RNF168, RNGTT, RNH1, RORC, RPN2, RPS6KA2, RPS6KB2, RPSA, RRAGC, RRP1B, RSAD1, RSF1, RTN4IP1, S100A10, S100A4, SAA1, SAMD4B, SAR1A, SCARA3, SCD, SCRN3, SEC23A, SEC24D, SEC31A, SEC62, SEMA5A, SENP2, SEPHS1, SEPTIN10, SESN1, SET, SH3PXD2A, SIMC1, SKIL, SLAIN2, SLC16A3, SLC25A29, SLC25A33, SLC2A6, SLC30A1, SLC30A6, SLC35A4, SLC35B4, SLC35E2B, SLC38A1, SLC38A12, SLC38A2, SLC39A7, SLC4A7, SLC6A9, SLC7A11, SLC7A5, SLC7A6, SLC7A8, SLFN11, SMAP2, SMARCA5, SMG9, SNRPF, SOAT1, SORT1, SOS2, SRM, SRSF10, SS18L1, SSH2, SSNA1, ST6GALNAC2, STAT6, STC1, STMN1, STX6, STYX, SUCO, SUMO2, SUPT7L, SUZ12, SYBU, SYNE3, SZRD1, TBC1D14, TECPR1, TEF, TENM3, TENT4A, TERT, TFDP1, THRSP, TIMM17A, TK2, TLN1, TMED10, TMED7, TMEM123, TMEM167A, TMEM183A, TMEM184B, TMEM250, TMEM267, TMEM50A, TMEM97, TNFAIP1, TNFRSF21, TNS1, TOM1L2, TOMM40L, TP53INP2, TRAK2, TRAM2, TRIB3, TRIQK, TRMT2B, TRPC4AP, TSC22D1, TSHR, TSLIG3A, TST, TTPAL, TWIST1, TXNDC5, UBC, UBE2D3, UBE2Q2, UBE2Z, UBXN6, UCP2, UHMK1, UQCR10, UQCRFS1, USP25, USP46, UTP20, VAMP7, VAT1, VCL, VGLL3, VTA1, WASHC2C, WBP1L, WDR4, XPNPEP1, XYLT2, YAP1, YEATS4, YPEL5, ZBTB47, ZBTB5, ZDHHC7, ZEB2, ZFAND3, ZFR, ZFYVE26, ZNF100, ZNF101, ZNF106, ZNF367, ZNF423, ZNF469, ZNG1E
Column: 41467_2020_16592_MOESM6_ESM.xlsx-Supp_Fig_7-Unnamed_1

Genes (579): AACS, ABHD17A, ACSL3, ACSS2, ACSS3, ADAM12, ADCY6, ADCY9, ADH1B, ADIPOR2, AFMID, AK4, AKAP10, AKR1B1, AKR1C2, AKR1C3, ALAD, ALDH5A1, ANGPT1, ANGPT4, ANGPTL4, ANGPTL8, ANKRD1, ANKRD52, ANXA1, ANXA2, ANXA5, AOX1, AP3S1, API5, AREL1, ARF3, ARF4, ARHGAP18, ARHGEF7, ARL5B, ARL8B, ARMH3, ARRDC3, ASAH2, ASPSCR1, ATF2, ATOSB, ATP11A, ATP13A3, ATP2C1, ATP6V1A, AZGP1, B4GALT7, BMF, BORA, BRPF3, BTLA, C1QBP, C1orf21, C2orf68, C5orf15, C7, CALHM5, CALU, CAP1, CAPN1, CARD9, CASP2, CASP7, CAVIN1, CBX2, CCDC80, CCN2, CCNC, CCND3, CCNG2, CD164, CD36, CD83, CDC14B, CDC25A, CDC25B, CDH13, CDIPT, CDK4, CDK6, CDKN1A, CDKN1B, CDKN2A, CEBPA, CEBPB, CELF1, CEMIP2, CENPN, CERT1, CHCHD10, CHLSN, CHM, CIPC, CITED4, CLCA2, CLDN11, CLIP2, CLSTN1, CNR1, CNTNAP1, COL15A1, COL21A1, COL4A4, COMMD2, COPZ1, COQ2, CORO1C, COX10, CPD, CPOX, CRAT, CREB3L2, CRKL, CROT, CRTC3, CRYZL1, CSF1, CTDSPL, CWC15, DAB2, DCAF4, DCBLD1, DCN, DCTD, DCTN5, DCUN1D3, DDAH2, DDI2, DEPDC1, DHCR24, DISC1, DLG5, DNAJA1, DNAJB5, DPYD, DPYSL2, DTL, DTX4, EBAG9, ECM2, EDEM3, EDIL3, EFCAB14, EIF2B2, EIF2S2, EIF3C, EIF3CL, EIF4E3, EIF4EBP2, EIF4G2, ELOF1, ELOVL5, ELOVL6, EMC1, ENC1, ENDOD1, ENDOG, ENTPD6, ENTREP3, EPAS1, EPB41L4B, EPHB2, EPHX1, ERI2, ERLIN1, ETNK2, EXOC5, FABP4, FABP5, FAM168B, FAM219B, FAM3C, FAM53C, FAM89B, FANCE, FARP2, FBN2, FBXL12, FCRLA, FGR, FHIP2A, FKTN, FLVCR1, FMO2, FNDC3A, FOXN3, FSIP1, FSTL3, FYCO1, GABARAPL1, GALNT1, GALNT2, GAS1, GCSH, GDF11, GDPD5, GFPT1, GGT5, GID4, GIGYF2, GK, GLO1, GLRX, GLYCTK, GNAQ, GNB1, GNL3L, GPHRA, GPR137C, GPSM1, GREM1, GRN, GRPEL2, GRTP1, GSK3B, GTF2I, GUCD1, GYG1, H1-10, H1-2, H2AC6, H2AX, H2BC12, H2BC21, HACD2, HAUS2, HDAC7, HDHD5, HERC3, HIF1A, HIPK3, HLA-DMA, HMGB2, HNRNPA1L2, HNRNPC, HP, HSD17B12, HSDL2, HYCC1, IGF2R, IGFBP2, IGFBP3, IGFBP4, IL11RA, IL6R, IMPDH2, ING5, INTS2, ITGA2B, ITGA6, ITGA8, ITSN1, JAG1, JAZF1, JUND, KANK1, KCNK2, KCNQ4, KCTD10, KDELR2, KLF6, KREMEN1, LAMA4, LAMP1, LAMTOR1, LETMD1, LIMA1, LIPA, LONP2, LONRF1, LPCAT1, LRIG3, LRP1, LRP4, LRRC8B, LRRC8C, LRRC8D, LSM10, LSM4, LUZP1, MAMDC2, MAML1, MAP1B, MAP3K7, MAP7D1, MAPK1, MAPK1IP1L, MAT2B, MAZ, MDC1, ME1, MED27, MESD, METTL8, MFAP3, MFN2, MGLL, MICAL1, MICU1, MIER1, MKNK2, MLX, MORF4L1, MRPL4, MRPS7, MT-ATP6, MT-CO1, MT-ND2, MT-ND4L, MT1E, MT1F, MT1X, MT2A, MTCH1, MTF1, MTMR1, MTMR6, MTRR, MXD4, MYADM, MYO1B, NAA50, NAPG, NCSTN, NDRG1, NDUFS1, NEGR1, NEK7, NELFA, NEO1, NEURL1B, NFE2L2, NHS, NOL10, NOMO2, NOTCH3, NPIPA7, NPM3, NQO1, NR2C2AP, NRCAM, NRDC, NREP, NRIP1, NUBPL, ODC1, OLFM2, ORAI1, ORM2, OSGIN1, OSMR, OSTM1, PABPC4, PAG1, PAK4, PALMD, PAQR3, PAWR, PCDH18, PCK1, PDE4A, PDE8B, PDIA4, PEDS1, PFKFB2, PGAM1, PHC2, PHF11, PHTF2, PIK3C2B, PIP4P1, PIP4P2, PLEKHA7, PLEKHB2, PLGRKT, PLS3, PLSCR4, PLXNA4, PMM1, PNMA2, POLR3K, PPIL1, PPM1A, PPP1CC, PPP2R1B, PPTC7, PREX1, PRKAA1, PRKAR1A, PRKAR2A, PRUNE2, PSRC1, PTDSS1, PTH1R, PTP4A1, PTX3, PXDC1, PYGB, RAB11FIP2, RAB40B, RAD54L2, RAP1B, RBM38, RBPJ, RC3H2, RCAN1, RCN1, REEP5, REEP6, RETREG1, RGPD6, RHBDD2, RHOQ, RIOK3, RIPOR3, RND3, RNF14, RNF168, RNGTT, RNH1, RORC, RPN2, RPS6KA2, RPS6KB2, RPSA, RPSA2, RRAGC, RRP1B, RSAD1, RSF1, RTN4IP1, S100A10, S100A4, SAA1, SAMD4B, SAR1A, SCARA3, SCD, SCRN3, SEC23A, SEC24D, SEC31A, SEC62, SEMA5A, SENP2, SEPHS1, SESN1, SET, SH3PXD2A, SIMC1, SKIL, SLAIN2, SLC16A3, SLC25A29, SLC25A33, SLC2A6, SLC30A1, SLC30A6, SLC35A4, SLC35B4, SLC35E2B, SLC38A1, SLC38A12, SLC38A2, SLC39A7, SLC4A7, SLC6A9, SLC7A11, SLC7A5, SLC7A6, SLC7A8, SLFN11, SMAP2, SMARCA5, SMG9, SNRPF, SOAT1, SORT1, SOS2, SRM, SRSF10, SS18L1, SSH2, SSNA1, ST6GALNAC2, STAT6, STC1, STMN1, STX6, STYX, SUCO, SUMO2, SUPT7L, SUZ12, SYBU, SYNE3, SZRD1, TBC1D14, TECPR1, TEF, TENM3, TENT4A, TERT, TFDP1, THRSP, TIMM17A, TK2, TLN1, TMED10, TMED7, TMEM123, TMEM167A, TMEM183A, TMEM184B, TMEM185A, TMEM250, TMEM267, TMEM50A, TMEM97, TNFAIP1, TNFRSF21, TNS1, TOM1L2, TOMM40L, TP53INP2, TRAK2, TRAM2, TRIB3, TRIQK, TRMT2B, TRPC4AP, TSC22D1, TSHR, TSLIG3A, TST, TTPAL, TWIST1, TXNDC5, UBC, UBE2D3, UBE2Q2, UBE2Z, UBXN6, UCP2, UHMK1, UQCR10, UQCRFS1, USP25, USP46, UTP20, VAMP7, VAT1, VCL, VGLL3, VTA1, WASHC2C, WBP1L, WDR4, XPNPEP1, XYLT2, YAP1, YEATS4, YPEL5, ZBTB47, ZBTB5, ZDHHC7, ZEB2, ZFAND3, ZFR, ZFYVE26, ZNF100, ZNF101, ZNF106, ZNF367, ZNF423, ZNF469, ZNG1E
Column: 41467_2020_16592_MOESM6_ESM.xlsx-Supp_Fig_7-Unnamed_2

Genes (93): ADAM12, ADCY6, ADCY9, AKAP10, ALAD, ANXA5, ATOSB, ATP6V1A, CASP7, CCN2, CDK6, CHM, CLSTN1, COPZ1, CRKL, CTDSPL, DCTD, DCTN5, DCUN1D3, EBAG9, ETNK2, EXOC5, FAM89B, FBXL12, FSTL3, FYCO1, GABARAPL1, GID4, GNB1, GPR137C, GSTT2, HERC3, HMGB2, IGF2R, IGFBP4, INTS2, LAMP1, LRP4, LRRC8C, MAT2B, MED27, MKNK2, MORF4L1, MRPL4, MT1E, MTMR1, MXD4, NAPG, NPM3, NQO1, NREP, OLFM2, PDIA4, PEDS1, PHF11, PIP4P1, PIP4P2, PLEKHB2, PLS3, PPIL1, PPP2R1B, RAB40B, REEP5, RETREG1, RNH1, SLC30A1, SLC35E2B, SLC38A12, SLC49A4, SLC6A9, SOS2, STX6, SUMO2, SYBU, SZRD1, TEF, TIMM17A, TK2, TNFAIP1, TRIQK, TRMT2B, TSLIG3A, TST, TTPAL, UBE2D3, UBE2Q2, UCP1, UQCR10, USP46, WDR31, XPNPEP1, XYLT2, ZNF423
Column: 41467_2020_16592_MOESM6_ESM.xlsx-Supp_Fig_7-Unnamed_10

Genes (97): ADAM12, ADCY6, ADCY9, AKAP10, ALAD, ANXA5, ATOSB, ATP6V1A, CASP7, CCN2, CDK6, CHM, CLSTN1, COPZ1, CRKL, CTDSPL, DCTD, DCTN5, DCUN1D3, EBAG9, ETNK2, EXOC5, F8A2, FAM89B, FBXL12, FSTL3, FYCO1, GABARAPL1, GID4, GNB1, GPR137C, GSTT2, HERC3, HMGB2, IGF2R, IGFBP4, IKBKG, INTS2, LAMP1, LRP4, LRRC8C, MAT2B, MED27, MKNK2, MORF4L1, MRPL4, MT1E, MTMR1, MXD4, NAPG, NPM3, NQO1, NREP, OLFM2, PDIA4, PEDS1, PHF11, PIP4P1, PIP4P2, PLEKHB2, PLS3, PPIL1, PPP2R1B, RAB40B, REEP5, RETREG1, RNH1, SLC30A1, SLC35E2B, SLC38A12, SLC49A4, SLC6A9, SOS2, STX6, SUMO2, SYBU, SYNE3, SZRD1, TEF, TIMM17A, TK2, TMEM185A, TNFAIP1, TRIQK, TRMT2B, TSLIG3A, TST, TTPAL, UBE2D3, UBE2Q2, UCP1, UQCR10, USP46, WDR31, XPNPEP1, XYLT2, ZNF423
Column: 41467_2020_16592_MOESM6_ESM.xlsx-Supp_Fig_7-Unnamed_11

Paper: PMC7271210
